Paper: PMC11106514
Source: Rummagene, which extracts columns of genes from supplementary tables. Genes are given as human symbols even where the study used another organism, and not in the table's order.

Column: CTM2-14-e1703-s006.docx-0-Gene_name
Genes (23): ADAMTS2, AR, BMP2, BMP7, COL2A1, COL6A3, EPHA3, EPHA7, FGF13, GAPDH, KIF1A, LIN7A, PIWIL4, PPARGC1A, PPFIA2, PRDM16, S100B, SCN9A, SFN, SNAP25, SYT9, THBS2, THSD7A
